Paper: PMC11719361
Gene lists read by software from the paper's tables and supplementary files (Rummagene). Names were converted to human gene symbols, whatever the organism studied; row order is not kept.

Column: main.nxml-Table_1-Primer
Genes (8): ACTB, AR, GAPDH, HIF1A, HPRT1, HSP90AA1, HSP90AB1, HSPA2
